Paper: PMC11575417
Source: Rummagene, which extracts columns of genes from supplementary tables. Genes are given as human symbols even where the study used another organism, and not in the table's order.

Column: 13046_2024_3222_MOESM1_ESM.docx-0-Antibodies
Genes (6): GAPDH, ACSL1, ACSS2, CEBPA, ACSL4, ACSL3

Column: 13046_2024_3222_MOESM1_ESM.docx-2-Gene
Genes (11): ACSL4, ACSS1, ACSL5, SRSF4, ACTB, CEBPA, ACSL1, ACSL3, ACSL6, ACSS3, ACSS2
